Paper: PMC10976849
Gene lists read by software from the paper's tables and supplementary files (Rummagene). Names were converted to human gene symbols, whatever the organism studied; row order is not kept.

Column: Table1.docx-0-Gene_Name
Genes (6): SLC22A11, HAS2, KCTD12, RNASE2, LRP8, CLIP4
